Paper: PMC8115686
Source: Rummagene, which extracts columns of genes from supplementary tables. Genes are given as human symbols even where the study used another organism, and not in the table's order.

Column: 42003_2021_Article_2020.nxml--Gene_containing_fragile_sites
Caption: breaks and constrictions when chromosomes are exposed to replication stress, acting as genomic ‘fault lines’**1**  Most commonly altered fragile sites ranked from most to least affected by structural variation in the cancer genomeFHITMACROD2WWOXIMMP2LNAALADL2LRP1BPDE4DCCSER1DMDPACRG; PARK2KIF26B; SMYD3PTPRDLSAMPAUTS2RBFOX1CSMD1PRKG1DIAPH2NEGR1GPC6CTNNA3
Genes (19): AUTS2, CCSER1, CSMD1, CTNNA3, DIAPH2, DMD, FHIT, GPC6, IMMP2L, LRP1B, LSAMP, MACROD2, NAALADL2, NEGR1, PDE4D, PRKG1, PTPRD, RBFOX1, WWOX
